Paper: PMC3875777
Source: Rummagene, which extracts columns of genes from supplementary tables. Genes are given as human symbols even where the study used another organism, and not in the table's order.

Column: oncotarget-04-2154-s002.pdf-1-Genes
Caption: was extracted from the samples and methylation specific-high resolution melting (MS-HRM) (Fig. S7 and **Table S4**)
Genes (8): MMP19, MMP14, MMP3, MMP9, MMP11, MMP28, MMP12, MMP13
